Paper: PMC6369706
Source: Rummagene, which extracts columns of genes from supplementary tables. Genes are given as human symbols even where the study used another organism, and not in the table's order.

Column: NIHMS1518266-supplement-2.xlsx-alternative-miR-9-targets-gene
Caption: as a threshold, we identified 40 genes that are potential targets of miR-9-alt-specific regulation (**Table S1**)
Genes (435): MEF2D TAPT1 CILK1 RBM33 RANBP9 IQGAP2 GORASP2 TANC2 ST8SIA3 JCAD CPT1A FRMD3 LRRTM3 FA2H SULT4A1 CCND1 CCND2 PPP1R2 CACUL1 LRRC1 DMXL2 SLC35F1 RALBP1 IDH1 DNAJB4 CACNB1 SMPD4 USP9X PAIP2B BACE2 MTUS1 LDLRAD4 SLITRK5 GOT2 SERTAD3 ABHD3 CTTNBP2NL IRX3 UQCC1 RAB8B RRBP1 PPP1R12B TNFSF10 CXXC5 ATN1 GTF2H1 PPP2CA NSMAF ATP2B1 SPTBN1 ACOX1 BEST3 PFN2 KCTD6 CCDC25 SP1 ZIC1 RMDN3 PURB WBP1L CBLN2 CDC14A DNAL4 COPS2 UBE2D1 MTMR10 MTF1 FAM219A AGPAT3 NR2F6 SSR1 IRS2 ALG2 BAZ2A ZBTB33 EIF4G3 CTDSPL THAP4 GARRE1 BMPR2 SGIP1 LDB3 TLN2 TPD52L1 DCLK1 MAP2K4 ATAD2B RRP1B PPP2R5C PWWP2B SLC25A36 TRIM21 SCML1 CD46 OSTF1 WDR55 POU3F2 PCSK1 ARHGEF9 MLLT3 PALM2AKAP2 CDC42BPA MXD1 RPIA EMP1 DUSP5 NCAM2 ZBTB5 UBE2N QTRT2 ARHGEF12 JOSD1 CHD2 S1PR3 ARPC5 ARHGAP5 ENTPD7 DNHD1 SP3 PCNP ZDHHC17 EFCAB14 MAP9 CDR2 METTL8 JAZF1 PMP22 WDFY3 SATB2 RASAL2 KIF26A YPEL1 KMT5A PHIP AKAP13 MTMR4 SOCS2 UBE4A MYCL CDH2 EXOC2 PDS5B TENT4B RIOK3 CABLES2 SNW1 SV2A KCMF1 PCGF3 ANKRD50 SMARCC1 RUNX2 STIM1 NANOS1 R3HDM4 CYP2U1 NUFIP2 H2AZ1 CNPY2 CAPN5 NRAS CCDC149 PARP14 CDK6 FMNL2 SNX16 RFFL UBE2J2 MAX ZNF16 RER1 STX16 CCNY ENOX2 LURAP1L TPD52 LYRM2 PDCL CHAMP1 RNF10 NUP153 NRBF2 RBSN FNTB LETMD1 RHOT1 BCL2L13 BCL9 PPP2R2C ATAD2 DTNA CTNND1 MTMR3 GLCE TOMM70 IREB2 CDO1 ACTN4 STXBP5L CELSR2 HTRA2 NCOA1 ALKBH5 GRIA4 MCPH1 CSNK1G1 MAML3 RNF125 MAP4K4 LRRC41 IGFBP4 TTC3 PCDH20 MED1 DNAJC6 PTPN9 RNGTT MXI1 JAK1 PFAS KCTD9 HIBADH CAMTA1 PPP2R2D WNK1 SLC39A10 PRDM16 GRIN2A POLD3 SLC66A3 ATAD1 KCNJ9 CDADC1 BRWD1 DNAJC16 ADCY1 MTF2 PEG10 LENG8 WASL BECN1 PDSS1 RIPOR2 YTHDF3 SOCS7 SLC30A7 MEIS1 PGM2L1 TGFBR1 DDX50 COL1A2 TIPRL FBXO10 DNAJC21 NHSL3 TMC7 PRKAA2 CTIF PTMA COL4A1 ATRX SETD3 RICTOR XPO1 ANKRD40 RABGAP1 VCP DCX AHR PIGK RAB11FIP2 HLF ZBTB7A SMAD2 KLHL2 NLK CIPC GID8 TMEM181 NFAT5 CLK4 MYO5A ZBTB21 MASP1 LRRN3 HIVEP2 SLC14A1 KMT2C ARNT MTMR6 MAML1 RPS6KA2 CLEC14A FHIP2A SCN8A GFRA2 DLG3 TBC1D19 CDYL PHF6 SPOPL ARL4A NUP160 RPL22 CLEC16A YES1 TET3 AFF2 SPTY2D1 MAP3K5 PTGR3 LANCL2 PPP1CB SNX9 RNF157 FAR1 LMNB2 SLC30A4 SLC35E1 TRMT6 PSMF1 MITF DPP8 SGSM3 INPP5A GOLM1 ATP7B SYT12 IKZF1 SLFN11 LRATD2 AMIGO2 NELFA CALM1 SOX1 HYOU1 MRAS SLC12A2 ARHGEF10 DHCR24 RNF2 SLC25A26 EEIG1 MYO1B LSM14B JADE1 NSFL1C TBC1D13 KANSL1 TMTC2 UBQLN2 NEGR1 FGL2 ZNF354A MAGI2 FAM20B ANKRD13C REPS2 SNX24 COL1A1 AFF3 USP45 NR1D2 ZMYM2 FRYL GRAMD2B PCNX1 ITGB5 SCOC ZNF148 CLINT1 CHD4 CSNK2A2 GNE THSD4 USP9Y BLOC1S5 CKAP4 OTUD5 CREBL2 ABCC1 MATCAP2 ANKRD28 VEZF1 MAP3K2 SPIN4 JAG2 DOCK9 ZMIZ1 SPRED2 RAD23B IFRD2 USP37 NUP214 ZNRF3 SORL1 CSMD2 DLG2 ZNF280C EYA1 LPGAT1 LRP6 CRISPLD2 SLC24A4 HBP1 ATG2B HS2ST1 WSCD1 CARM1 MGME1 ARHGAP26 CORO1C EEF1A1 EFNB3 USP28 ERF GTF2A1 NRBP2 MAFB FUT9 NEDD9 PCGF2 NFATC1 TBL1X SMC5 KLF9 WDR7 EDC3 CCN2 ACSL1 CLIP3 LRFN1 ACTR8 TRAM2 SEC61B
